Paper: PMC3789824
Source: Rummagene, which extracts columns of genes from supplementary tables. Genes are given as human symbols even where the study used another organism, and not in the table's order.

Column: pgen.1003823.s016.xls-DELETED_GENES-Table_S8_Genes_found_only_in_de_novo_but_not_in_inherited_patient_CNVs_or_in_any_control_CNVs_of_the_same_copy_state
Caption: phenotype, these serve as good candidates for novel human brain malformation genes (listed in **Table S8**)  Genes found only in de novo but not in inherited patient CNVs or in any control CNVs of the same copy state.(XLS)  Click here for additional data file
Genes (319): ABCB10 ABCG2 ABRAXAS1 ACBD3 ACTA1 AFDN AFF1 AGPAT5 AIDA ALG6 ANGPT2 ANGPTL3 ANKRD13C ANTXR2 ANXA3 AREG ARF1 ARHGAP15 ARHGAP24 ARHGEF10 ART3 ATG4C ATOH1 ATP10A ATP6V0D2 B3GALT2 BMP2K BMP3 BMPR1B BROX BTC C1orf141 C1orf35 C4orf36 CA1 CA13 CA2 CA3 CACHD1 CAPN2 CAPN8 CCDC185 CCNG2 CCNI CCSAP CDC42BPA CDC73 CDKL2 CDS1 CEP170 CEP43 CFAP299 CHML CHRM3 CLN8 CNBD1 CNGB3 CNIH3 CNIH4 CNOT6L CNST COPS4 COQ2 COQ8A CPNE3 CRHR1 CRYZ CTH CXCL1 CXCL10 CXCL11 CXCL13 CXCL2 CXCL3 CXCL5 CXCL6 CXCL8 CXCL9 DEFA3 DEFA4 DEFA5 DEFA6 DEFB1 DEGS1 DEPDC1 DIRAS3 DISP1 DLGAP2 DLL1 DMP1 DMXL1 DNAH14 DNAI4 DNAJC6 DOCK7 DSPP DYNLT2 DYNLT5 E2F5 EFCAB7 ENAH ENOPH1 EPGN EPHX1 EREG ERICH3 EXO1 FAM120B FAM177B FBXO28 FGF5 FH FMN2 FOXD3 FPGT FRAS1 FRMD1 G3BP2 GABRA5 GABRB3 GABRG3 GADD45A GJC2 GK2 GLRX2 GNG12 GPR31 GPRIN3 GREM2 GRID2 GUK1 H2AC25 H2BC26 H3-3B H3-4 HELQ HERC2 HERC3 HERC5 HERC6 HHIPL2 HNRNPD HNRNPDL HPSE HSD17B11 HSD17B4 IBA57 IBSP IL12RB2 IL23R INSL5 ITGB3BP ITPKB JAK1 JMJD4 KANK4 KANSL1 KBTBD11 KIF25 KLHL8 KMO L1TD1 LBR LEFTY1 LEFTY2 LEPR LEPROT LIN54 LIN9 LRRC40 LRRC7 LRRCC1 LRRIQ3 MAGEL2 MAP1LC3C MAPK10 MAPT MCPH1 MEPE MIA3 MIER1 MIXL1 MKRN3 MMRN1 MRPL1 MRPL55 MRPS18C MYOM2 NAA11 NAAA NAP1L5 NDN NEGR1 NFIA NKX6-1 NPAP1 NUDT9 NUP133 NUP54 NVL OBSCN OCA2 ODAPH OPN3 PAQR3 PARM1 PARP1 PATJ PDE10A PDE4B PDLIM5 PF4 PF4V1 PGM1 PHF10 PIGY PKD2 PLAC8 PLD5 PPBP PPEF2 PPM1K PRDM8 PRKG2 PRR18 PRSS38 PSEN2 PSKH2 PSMB1 PTGER3 PTPN13 PYCR2 QKI QTMAN RAB4A RALYL RASGEF1B RASSF6 RAVER2 RBIS RCHY1 RGS1 RGS13 RGS2 RGS7 RHOU RMDN1 RNASET2 RNF187 RO60 ROR1 RPE65 RPS6KA2 RYR2 SCARB2 SCD5 SDAD1 SDCCAG8 SDE2 SEC31A SEPTIN11 SERBP1 SFT2D1 SGIP1 SHROOM3 SLC10A6 SLC35D1 SLC7A13 SMARCAD1 SMOC2 SNAP47 SNCA SNRPN SNURF SOWAHB SPARCL1 SPP1 SPPL2C SRP9 SRSF11 STBD1 STH STUM SUSD4 TAF1A TAF5L THAP6 THAP9 THBS2 TIGD2 TLR5 TM2D1 TMEM63A TNFAIP8 TNNI3K TP53BP2 TRIM11 TRIM17 TYW3 UBE2U UBE3A UCHL5 URB2 USO1 USP1 WDFY3 WDR26 WDR27 WDR64 WLS WNT3A WNT9A WWP1 XKR5 ZEB2 ZNF596 ZNF678 ZP4 ZRANB2

Column: pgen.1003823.s016.xls-DUPLICATED_GENES-Table_S8_Genes_found_only_in_de_novo_but_not_in_inherited_patient_CNVs_or_in_any_control_CNVs_of_the_same_copy_state
Genes (480): ABR ACADVL ACAP1 ACOXL ACTR1B ADAM18 ADAM2 ADAM21 ADAM28 ADAM32 ADAM7 ADAM9 ADAMDEC1 ADGRA2 ADPRM ADRA1A ADRB3 ADSS2 AFF3 AIPL1 ALOX12 ALOX12B ALOX15 ALOX15B ALOXE3 ANAPC1 ANK1 ANKFY1 ANKRD23 ANKRD36 ANKRD36B ANKRD39 ANO3 ANO5 AP3M2 ARHGEF15 ARL6IP1 ARRB2 ASAH1 ASGR1 ASGR2 ASH2L ASPA ATP1B2 ATP2A3 ATP6V1B2 AURKB BACC1 BAG4 BCL2L11 BCL6B BIN3 BMP1 BNIP3L BORCS6 BRF2 BUB1 C17orf100 C1QBP C2orf15 C8orf58 CAMKK1 CAMTA2 CATSPERE CCAR2 CCDC42 CD68 CDCA2 CFAP52 CHCHD5 CHD3 CHMP7 CHRNA2 CHRNA6 CHRNB1 CHRNB3 CHRNE CHST10 CKAP2L CLDN7 CLEC10A CNGA3 CNNM3 CNNM4 CNOT7 CNTROB COA5 COX20 COX5B CRACDL CRK CSGALNACT1 CSNK2A1 CTC1 CTDNEP1 CTNS CXCL16 CYB5D1 CYB5D2 DCTN6 DDHD2 DERL2 DESI2 DHX33 DKK4 DLG4 DMTN DNAH2 DOCK5 DOK2 DPH1 DPYSL2 DRC8 DUSP26 DUSP4 DVL2 DYNC2I1 EBF2 ECRG4 EDAR EFNB3 EGR3 EIF4A1 EIF4EBP1 EIF5A ELP3 ELP5 EMC6 ENO3 ENTPD4 EPHX2 ERLIN2 ESCO2 EXTL3 FAHD2B FAM178B FANCF FBXO16 FBXO33 FBXO39 FGF11 FGF17 FGF20 FGFR1 FGL1 FHIP2B FXR2 FZD3 GABARAP GAS2 GCSAML GFRA2 GGT6 GINS4 GLOD4 GLP2R GLTPD2 GNRH1 GOLGA7 GOT1L1 GP1BA GPAT4 GPS2 GSR GTF2E2 GUCY2D HES7 HIC1 HMBOX1 HNRNPU HR HRG HTRA4 IDO1 IDO2 IKBKB IL18R1 IL18RAP IL1A IL1B IL1R1 IL1R2 IL1RN IL33R IL36A IL36B IL36G IL36R IL36RN IL37 IL38 INCA1 INPP4A INPP5K INTS10 INTS9 KAT6A KCNAB3 KCNU1 KCTD11 KCTD9 KDM6B KIAA0753 KIF13B KIF1C KIF26B KRABD2 LEPROTL1 LETM2 LGI3 LIAT1 LIPT1 LONRF1 LONRF2 LOXL2 LPL LSM1 LUZP2 LZTS1 MAK16 MALL MBOAT4 MED11 MED31 MERTK METTL16 MFSD6L MGAT4A MICU3 MINK1 MIS12 MITD1 MNT MPDU1 MRM3 MRPL30 MSR1 MTMR7 MTUS1 MUC15 MYH1 MYH10 MYH13 MYH2 MYH3 MYH8 MYO1C NAA38 NAT1 NAT2 NDEL1 NEFL NEFM NEURL4 NKX3-1 NKX6-3 NLGN2 NLRP1 NLRP3 NPAS2 NPHP1 NPM2 NRG1 NSD3 NT5DC4 NUDT18 NUGGC NUP88 ODF4 OR1A1 OR1A2 OR1D2 OR1D4 OR1E1 OR1E2 OR1G1 OR2B11 OR2C3 OR2G2 OR2G3 OR3A1 OR3A2 OR3A3 OVCA2 P2RX1 P2RX5 PAFAH1B1 PBK PCM1 PDCL3 PDLIM2 PEBP4 PELP1 PER1 PFAS PFN1 PHF23 PHYHIP PIMREG PIRT PITPNA PITPNM3 PIWIL2 PLAT PLD2 PLEKHA2 PLGLB2 PLPBP PLPP5 PLSCR3 PNMA2 PNOC POFUT3 POLB POLR1B POLR2A POLR3D PPP2CB PPP2R2A PRPF8 PSD4 PSMB6 PTK2B PURG R3HCC1 RAB11FIP1 RABEP1 RANGRF RAP1GAP2 RBPMS RCVRN REEP4 RFLNB RGPD5 RGPD6 RGPD8 RHOBTB2 RILP RNASEK RNF122 RNF167 RNF170 RPAIN RPL26 RPL31 RTN4RL1 SARAF SAT2 SCARA5 SCARF1 SCIMP SCO1 SCRT2 SEMA4C SENP3 SEPTIN10 SERPINF1 SERPINF2 SFRP1 SFTPC SGSM2 SH2D4A SHBG SHPK SLC13A2 SLC13A5 SLC16A11 SLC16A13 SLC17A6 SLC18A1 SLC20A1 SLC20A2 SLC25A11 SLC25A35 SLC25A37 SLC2A4 SLC35G6 SLC43A2 SLC52A1 SLC5A12 SLC67A2 SLC7A2 SLC9A2 SLC9A4 SMG1 SMG6 SMIM19 SMTNL2 SORBS3 SOWAHC SOX15 SPAG7 SPATA22 SPDYE4 SPEM1 SPEM2 SPMIP3 SRR SRXN1 ST6GAL2 STAR STC1 STMN4 SULT1C2 SULT1C4 SVIP TACC1 TAX1BP3 TBC1D8 TCF15 TCIM TEKT1 TEX15 THAP1 TIMM22 TM2D2 TM4SF5 TMEM102 TMEM107 TMEM182 TMEM220 TMEM256 TMEM87B TMEM88 TMEM95 TNFRSF10A TNFRSF10B TNFRSF10C TNFRSF10D TNFSF12 TNFSF12-TNFSF13 TNFSF13 TNK1 TP53 TRAPPC1 TRARG1 TRIM35 TRMT9B TRPV1 TRPV3 TSGA10 TSR1 TTI2 TTL TUSC3 TXNDC17 TXNDC9 UBE2G1 UBXN8 UNC50 UNC5D USP6 VAMP2 VDAC3 VIPR2 VMO1 VPS37A VPS53 WDR81 WRAP53 WRN WSCD1 XAF1 XPO7 YBX2 YWHAE ZAP70 ZBTB18 ZBTB4 ZC3H6 ZC3H8 ZDHHC2 ZFP3 ZMAT4 ZMYND15 ZNF232 ZNF395 ZNF594 ZNF703 ZZEF1

Column: pgen.1003823.s016.xls-BOTH_DELETED_AND_DUPLICATED-Table_S8_Genes_found_only_in_de_novo_but_not_in_inherited_patient_CNVs_or_in_any_control_CNVs_of_the_same_copy_state
Genes (31): AHCTF1 AKT3 OR11L1 OR13G1 OR14A16 OR14I1 OR1C1 OR2AK2 OR2G6 OR2L13 OR2L2 OR2L3 OR2L8 OR2M5 OR2T10 OR2T11 OR2T27 OR2T29 OR2T34 OR2T35 OR2T8 OR2W3 PGBD2 SCCPDH SH3BP5L TFB2M TRIM58 VN1R5 ZNF496 ZNF672 ZNF692

Column: pgen.1003823.s013.xls-CNVs_tested_by_qPCR-Unnamed_11
Caption: of all ethnicities. We were able to independently confirm 199 (79.6%) CNVs by qPCR (**Table S5**)  Independent qPCR-based confirmation of patient-specific CNVs and their inheritance.(XLS)  Click here for additional data file
Genes (16): B3GALT6 BAIAP2 CACNA1H FBXO33 FHIT GALNT9 HS3ST5 MECP2 NEGR1 NPAS2 NTRK3 OR1C1 PER1 PRKN RPL10 RPS6KA2

Column: pgen.1003823.s013.xls-CNVs_tested_by_qPCR-Unnamed_12
Genes (41): APP BAIAP2 CACNA1H CAMK2B CDC42 CHRNA7 CLN8 CSNK2A1 FLNA GNB5 GRIN1 HES5 HSD17B4 ID4 ITGB8 KIF26A KIFAP3 LHX1 LTBP1 MECP2 MGAT1 NCAM2 NDE1 NFIB NTRK3 PANK2 PLCL1 PRDM16 PRKN PRODH RAF1 REST SEMA3C SLC17A6 SLC32A1 TECTB TNR ZBTB18 ZDHHC15 ZEB2 ZNF423
